Gene lists read by software from the paper's tables and supplementary files (Rummagene). Names were converted to human gene symbols, whatever the organism studied; row order is not kept.

Genes (10): ACTA2, COL1A1, COL1A2, FAP, FN1, IL1B, IL6, MMP2, TIMP1, TIMP2
Column: cells-13-00360.nxml-Table_1-Gene

Paper: PMC10887040
